Source: Rummagene, which extracts columns of genes from supplementary tables. Genes are given as human symbols even where the study used another organism, and not in the table's order.

Genes (5): HK2, PFKP, PKM, SLC2A1, SLC5A2
Column: 41467_2025_56878_MOESM4_ESM.xlsx-Fig_2a-Unnamed_10

Genes (5): CDH5, KDR, KLF2, KLF4, TJP1
Column: 41467_2025_56878_MOESM4_ESM.xlsx-Fig_7f-Unnamed_15

Paper: PMC11836368
